Paper: PMC4077324
Gene lists read by software from the paper's tables and supplementary files (Rummagene). Names were converted to human gene symbols, whatever the organism studied; row order is not kept.

Column: v1.xml-Table_1-HDAC
Genes (11): HDAC1, HDAC10, HDAC11, HDAC2, HDAC3, HDAC4, HDAC5, HDAC6, HDAC7, HDAC8, HDAC9
